Paper: PMC12276891
Source: Rummagene, which extracts columns of genes from supplementary tables. Genes are given as human symbols even where the study used another organism, and not in the table's order.

Column: v1.xml-Table_2-Nearest_Gene
Genes (6): UST PRMT6 CLGN PIBF1 IRAK1BP1 CDCA7

Column: v1.xml-Table_3-Nearest_Gene
Genes (5): ARL5C ARL15 IRAK1BP1 SALL1 CDCA7
